Paper: PMC11044177
Gene lists read by software from the paper's tables and supplementary files (Rummagene). Names were converted to human gene symbols, whatever the organism studied; row order is not kept.

Column: v1.xml-TABLE_2-Exosome_markers
Genes (9): TSG101, FLOT1, CPNE3, EDIL3, CD81, CD9, HSPA1A, CD24, CD63
